Paper: PMC9561004
Source: Rummagene, which extracts columns of genes from supplementary tables. Genes are given as human symbols even where the study used another organism, and not in the table's order.

Column: 10571_2021_1146_MOESM3_ESM.xlsx-DEG_FDR5_FC2_Parkison_vs_Contro-geneName
Caption: Supplementary file3 (XLSX 1592 kb)
Genes (43): COX7A1, TGFBR3, PLEKHB1, TMEM47, CBLN1, GATM, GSG1L, RGS16, KCNJ8, LRP2, CHIT1, SSTR1, RASGRF2, GJB6, NRP2, ANTXR2, EFEMP1, BTG3, PNMT, CADM1, CNR1, AGT, TEAD1, LHFPL6, SLC1A2, EHF, CPM, RGS5, S100B, CST3, MT1H, STC1, CD99, CXCR4, MAOA, JAM2, HHATL, TTYH1, NKAIN4, FGF14, CHN2, SLC18A1, ABCA1

Column: 10571_2021_1146_MOESM2_ESM.xlsx-Sheet1-Gene_names
Caption: Supplementary file2 (XLSX 521 kb)
Genes (973): GLOD4, PBXIP1, TUBB3, PPA1, RPS21, NFS1, GLB1, ATP5MG, ATP6V1A, A2M, S100A1, ARL6IP5, ARL8B, SDHA, DKK3, DYNC1LI1, SH3GL2, FSCN1, PDE1B, MAPT, SLC25A3, VAMP2, DDAH1, LGI1, SLC1A2, PDIA3, RAB2A, DPYSL3, CDC37, EIF5, LASP1, RPL22, RAB10, RAB5B, RAB7A, NDUFA5, SSBP1, GJA1, CAMK2A, DBI, GPX4, PDIA6, EPB41L3, ATP5ME, HINT2, HSD17B4, COPS4, ACBD3, COX5B, ELAVL4, WDR37, FAM162A, TUBB2A, AIP, HSDL1, PSMB4, HADHA, CHL1, SNAP25, FHL1, SPTAN1, ME2, FARSB, LGALS3BP, CCT8, GPM6B, CNRIP1, MAP2K1, GALNS, FN3K, DNAJA3, HSPA12A, ACADM, RPL5, RPL30, USP5, NDUFS7, ALDH1A1, CLTB, DNAJB2, OAT, DLST, HSPE1, UGGT1, NDUFA9, CDS2, AKAP12, IGSF8, GAA, ENO2, CALR, TPP1, TPI1, ANK2, PFN2, KBTBD11, PTDSS1, RPS25, NDUFS1, SLC32A1, DPYSL5, ADD2, HEXA, NACAD, EEF1B2, GRHPR, RPL9, RPL7A, TXNL1, HBB, HSP90AB1, HSPD1, DSTN, PAICS, PARK7, BDH1, LMNA, AIMP1, PPP2R1A, BAG3, TBCB, TOM1L2, ATP6V1B2, CNDP2, CYB5R1, RIDA, PSAT1, PSMD12, PDXK, HSD17B8, LSAMP, YWHAQ, HNRNPA3, EEF1A2, PAM, SLC25A12, LMAN2, FAM120A, VAT1, RPL13, DNM1, B3GAT3, SOD2, ACO2, CBR3, UCHL1, ATP6V1C1, LAMP1, SRPK2, SFXN3, HSPH1, RAB4B, RAB3C, NDUFV2, SUCLA2, CNP, HACD3, DDOST, SRI, PPP2R2A, ACTR3, RAB18, CCT3, ACTR1A, OTUB1, PTGDS, FABP5, PDE2A, OPA1, FBXO2, FGB, PCYOX1L, RTCB, PSMC5, BKGD, SEPTIN11, CLTC, TUFM, KTN1, HADH, PLP1, FABP3, BAG6, RAB6A, ARSB, MT-CO2, PALM, SPTBN1, CBR1, NPM1, LARS1, LONP1, EEF1G, IDS, AIFM1, FTL, SNAP91, CISD1, IARS1, NUCB1, RPS12, PDHB, SACM1L, APOO, PRDX4, GPX1, ATP5F1A, PFDN4, AARS1, GSTK1, RPS9, SRP9, MT3, NPC2, HBD, RPS19, CKAP4, DYNLL2, EEF1D, RACK1, MSI2, ERP44, ALDH3A2, ACSL3, ACTR2, VDAC3, DCTN1, RPSA, DPYSL2, TMED9, MARCKS, AK1, PIP4P1, RPS6, STRAP, GANAB, MTPN, NDUFV1, MTCH1, MSN, LGALS1, PPP1R1B, TMOD2, USO1, COPB2, COX4I1, HSPA2, CRMP1, CAPZA2, FKBP3, DNM1L, WARS1, TMED10, PRKCSH, CST3, KPNB1, SNCB, GNAI1, TF, TBCA, FGG, ALDH5A1, NTM, ALDOA, STXBP1, TUBB8, TOMM70, RPL11, NDUFA10, SEPTIN7, IDH3G, TALDO1, PFKM, STMN1, SPR, NCEH1, ADH5, CTSL, NCDN, PREPL, RPS17, GSTO1, ACAA1, HPX, TMED7, NAP1L4, RPS2, SIAE, ALCAM, MYH10, HAGH, CAPG, ANXA7, KIF5C, PSMA1, ATP2A2, CFL1, CANX, PSMC6, NAGA, VCP, NIPSNAP2, HSPA4, CHCHD3, PMP2, BSG, AP2S1, PLBD2, PFKL, GPM6A, AP1M1, COX6C, NQO1, ARRB1, LHPP, ACADVL, DYNLT3, DBN1, AP2M1, ILF2, VDAC2, VPS29, RCN1, DCLK1, PCP4, TNR, DNAJC6, CCT7, SEPTIN4, MAOB, RAB6B, CTSB, YWHAB, SH3GLB2, ORM1, SKP1, USP14, CAP1, PLCB1, LAMP5, FLOT1, RPS15A, IMMT, SGSH, ATP5F1B, GDI1, PLCD1, ARPC3, CAND1, COX6B1, SEC22B, EPDR1, RAB14, CRYZ, ASAH1, HNRNPA2B1, PSMA2, PSAP, ARHGDIA, PLEC, SDHB, SLC44A1, PSMC3, PRRT2, SCG2, TMEM35A, RPL14, LETM1, LAP3, TAGLN2, PGK1, CTSZ, CAPRIN1, SNCG, HSD17B10, NARS1, UQCRC1, PRCP, STX1B, RAB3A, L1CAM, GYG1, DYNC1I1, ECH1, SFPQ, PFN1, RPL18, PRNP, PI4K2A, CA2, PRKAR2A, AHSA1, CRYM, KARS1, NRCAM, HP, NDRG2, ATP5MK, ELAPOR2, CSRP1, PAFAH1B2, STOML2, ACOT7, IMPA1, ARHGAP1, PKM, TUBB4A, PCMT1, SFXN1, CCT5, GAP43, KHSRP, FH, DNM3, FIS1, ARCN1, GLA, YARS1, DBNL, SEPTIN8, NPTN, AKR1A1, GABARAPL2, RAB1A, HSPA5, ARFGEF3, PSMA5, LDHA, CBLN1, PHPT1, RCN2, RALA, CACYBP, VGF, SEC23A, HYOU1, PCCB, PPP3CA, SSR1, DECR1, EPB41L2, MIF, ACOT13, ETFB, CD59, PPIB, NDUFB7, RPL7, TTC1, UQCRB, CRYAB, PYGB, AMPH, DCTN2, GATD3, SPP1, ABAT, CADM4, ARPC1A, PPT1, CAMK2B, RPL8, RTN3, RPL12, HSP90AA1, VARS1, PRXL2A, TUBB, NDUFA13, EPHX1, CYRIB, HSPB1, NSF, CPLX2, MAT2A, PGRMC1, FABP7, PADI2, PIN1, APMAP, IDH1, ALDH9A1, SAMM50, VPS35, GLS, DLD, SLC1A4, ANXA6, WDR1, NDUFA6, GRPEL1, GNAI2, ACOT9, CNTN1, NDUFA11, NDUFB4, CPT1A, ARSA, HSPA8, PHB1, ADD3, TH, RPL24, ACAA2, CCT4, DDB1, HNRNPM, NCLN, TST, MDH1, TXNDC5, HDHD2, RPLP1, GLG1, NDUFS2, EDF1, UBAP2L, RPS29, PSMB5, ADISSP, UBE2N, SYNJ1, KIF1A, PGRMC2, RPN2, NDUFS3, CSTB, KIF13B, GFAP, MAOA, AP2A2, DIRAS2, PCBP1, SNRPD3, TMSB4X, OGDH, YWHAH, RPS18, CPLX1, ATP6V1H, CHGB, EEF1E1, ATP5F1C, AKR1B1, ECHS1, GLUL, BCAP31, NIT2, GNS, APOE, NAPB, FTH1, ETF1, GPD1, FKBP2, FGA, ECHDC1, MGST3, VAPA, LNPEP, DYNLL1, MAPRE3, NDUFB9, BLVRB, PSMD11, CNPY2, HNRNPH2, CORO2A, COPA, QDPR, GNB2, VDAC1, CAMK2G, AP3B2, LAMTOR1, GOT1, ERH, GNG7, ALDH4A1, ATP1B1, S100B, TPD52, SYN2, NDUFA7, CS, IDH2, HSPA4L, CNTNAP1, TRAP1, BIN1, HEPACAM, SLC25A11, SND1, PHB2, GPD2, RAB5A, PHYHIPL, ALDOC, ENDOD1, RPS13, SPG11, HIBCH, SLC3A2, NDUFA12, CFL2, ATP1A2, PGM1, AUH, CALB1, PA2G4, SH3BGRL, HPRT1, ATP1A1, CACNA2D2, PIP4P2, MDH2, STX7, C3, GSS, ACP2, DYNC1H1, VCAN, DHX15, RPLP2, ASRGL1, PITHD1, HNRNPK, RPS16, IARS2, NDUFAF3, CTSD, TIMM13, HAPLN2, MTCH2, DNASE2, EPB41L1, NENF, ATP5PD, SYT2, PENK, PACSIN1, BCAN, FKBP1A, ADD1, SLC25A22, RPS27, LDHB, RPS28, RPL6, HADHB, PCYOX1, G3BP2, GSTM2, ELAVL2, COX5A, CYCS, CPE, FXR2, TOLLIP, APEH, ARPC4, RTN4, ATP5PO, DDC, FARSA, PNPLA6, NHERF1, ACHE, CAPZA1, SLC25A4, BASP1, PGLS, NDUFB6, RAN, SCARB2, OXCT1, HSD17B12, TPPP, ATP5MF, PSMB6, GSR, ATP5PF, ESD, UGP2, NEFH, ALDH6A1, MAP6, MAG, OPTN, HEBP2, ALDH2, DPP7, CRYL1, MAP1A, CADM3, GNB1, PSMD3, ACAD9, MAPK1, RPL27, SV2A, TPM1, HNRNPL, HEXB, NDUFB10, PDYN, DNAJA1, LRPPRC, UQCRC2, EZR, PRKRA, MAP4, DNAJB11, DYNC1LI2, NNT, AHCY, SORD, MBOAT7, DLAT, GRN, PDK3, ATP2B2, ATP5PB, MPST, PPIA, ALDH1L1, PAFAH1B3, CKB, RPS3, SNCA, COXFA4, PGD, ACP1, AP2B1, CSDE1, NEFL, NACA, AP2A1, RARS1, STX12, GGH, RNH1, CADPS, RPS20, SLC1A3, CPQ, ATP6V1E1, COX7A2L, BDH2, HSP90B1, SYP, SYT1, CALB2, NDUFB8, ME3, TMT1A, RTN1, PHGDH, PAFAH1B1, CYC1, MIA3, PVALB, H4C1, HNRNPU, SCFD1, DLG2, PPP1R7, NANS, NHLRC3, SLC25A13, AIMP2, SLC2A13, GDA, ATP6V0D1, PCCA, GNPTG, PRDX1, ARPC2, CRAT, EPRS1, HNRNPR, VIM, ANXA2, TM9SF3, HMOX2, THY1, TIMM8A, FKBP8, TXN, NUCLEOLIN, GLIPR2, OLA1, GNAO1, ACYP2, HINT1, TAGLN3, OXR1, HBA1, DARS1, PPME1, TPPP3, TOM1, SYNCRIP, SOD1, PEBP1, NECAB2, PPP1CC, COX7A2, ABHD10, CYB5R3, COTL1, ETFA, GBE1, PITPNA, ATP8A1, RDH11, GPI, SLC18A2, PSMA6, GAPDH, UQCRH, TMX4, GDI2, TUBA4A, CCT6A, GMFB, OGDHL, SELENBP1, NDRG4, HABP4, HSPA9, IDH3B, SIRT2, SCRN1, DPP6, STIP1, STXBP5, GLO1, DAD1, RPN1, PRDX5, ATL1, YWHAG, LRPAP1, MOG, IDH3A, NDUFA2, ACBD7, XRCC6, MAP1B, NDUFB3, TIMM9, PURA, COPZ1, FASN, DIABLO, GOT2, FXR1, SLC25A25, NDUFA8, HEBP1, GPD1L, CRABP1, GMPR2, NPEPPS, HSDL2, UBA1, YWHAZ, RPL10A, CAPZB, YWHAE, PGAM1, MBP, GM2A, NCSTN, SEPTIN5, SIRPA, VPS26A, PEA15, RAB5C, SLC25A5, CASKIN1, PRDX6, ALAD, PDHA1, PRAF2, AK3, SCCPDH, SERPINA1, P4HB, PDIA4, PRKAR2B, NEGR1, ACLY, PDE10A, MATR3, CMAS, PC, ENO1, ANXA5, BSCL2, ATP6V0A1, RPS8, CD81, SSR4, ALDH7A1, PRDX2, ATP6V1D, TCP1, PPP5C, VAT1L, EEF2, PRDX3, HNRNPD, INA, CCT2, RAP1GAP, C1QBP, LANCL1, EIF4A2, CA1, BLVRA, HK1, CAPN1, GDAP1, RPS5, LPGAT1, APOD, NAPA, DCXR, ATP1A3, NEFM, CLU, PTPRZ1, RUFY3, SLC25A6, MVP, MAPRE2, PIP4K2A, MAP2, CKMT1A, PCSK1N, ERP29, APRT, RPS7, KIF21A, PABPC1, ATP1B2, PDCD6IP, SYN1, CORO2B, SNX3, KCTD12, FKBP4, NCAM1, GSTP1, PRKACA, NSFL1C, NDUFS5, NAP1L1, VSNL1, EIF3B, PLD3, SEPTIN3, TARS3, MYO5A, SUCLG1, ACAT1, EIF3A, VAPB, TKT, PFKP, NIPSNAP1

Column: 10571_2021_1146_MOESM4_ESM.xlsx-Dopa_neurons_vs_whole_SNpc-Dopaminergic_neurons_with_Neuromelanin_granules_present_study
Caption: Supplementary file4 (XLSX 90 kb)
Genes (1022): IDH1, HPX, NIPSNAP1, PFKL, GMFB, ATP5PD, USO1, SFXN3, ACAT1, MYO5A, RPS16, PFN2, CADPS, PEBP1, NDUFS7, CACNA2D2, PDHA1, CLVS2, CCT6A, CMAS, COX6B1, RAB5C, AUH, AP3B2, LSAMP, CCT7, NDUFB7, APEH, PRKACA, KIF1A, HSPD1, VCAN, NDUFS5, CNP, IDH3A, DLAT, CHGB, ALDH6A1, LHPP, AIMP2, PDK3, NPTN, DNM1L, NDUFA10, NDRG4, RAP2B, CYC1, PGRMC2, SYT1, RAB18, AMPH, ATP1B1, SND1, RPS10, ALDH1A1, RTN4, NDUFA13, PRKRA, RAB5A, ABAT, CPLX1, MTPN, CALB2, BSCL2, SLC1A2, GAP43, SNCG, MX1, CA1, AP2M1, PPA1, CRMP1, CAPN1, PIP4P1, ETFB, USP14, PPIA, GNAI1, ALDH7A1, NHERF1, KIF21A, NUCB1, DARS1, GANAB, FASN, SEPTIN4, FBXO2, ALDOA, LANCL1, DYNC1I1, GNG7, OGDHL, MTCH1, PGD, CBLN1, GMPR2, ACTN4, ATL1, NDUFV1, CAPZA2, TKT, APMAP, LIN7C, NDUFB3, EEF1B2, HSPA4, RPS18, ARFGEF3, VIM, TMSB4X, SYNCRIP, RPSA, NUCLEOLIN, ACLY, OXR1, GJA1, CCT8, SEPTIN5, EPB41L3, HEPACAM, MIA3, ARRB1, PSMD11, GPM6B, PRXL2A, CTSB, CDC37, MTCH2, DPYSL2, RAC1, ANXA7, CPQ, ACTR2, SYNJ1, TOLLIP, MOG, GLB1, PSMA2, UBE2N, RAB11B, UCHL1, DYNLL1, PABPC1, NDUFB8, ANK2, CKAP4, COX7A2, RPS19, PLCD1, PRKAR2A, PARK7, PURA, VPS26A, CNRIP1, C3, APRT, STXBP1, PRDX6, STX7, ARPC3, GLOD4, SACM1L, NCDN, HSP90AB1, SPAG9, PDHB, PRDX4, NAGA, SH3BGRL, CPLX2, GPM6A, NCLN, EIF5, AP2A2, NDUFS2, PNPLA6, HMOX2, SPP1, HSDL2, YWHAE, ELAPOR2, MDH2, PIN1, CYB5R1, PRAF2, FSCN1, H2AC14, AP1M1, ATP5MG, RPL30, PCP4, HACD3, COX5B, MAPK1, FHL1, RAP1GAP, UBA52, SPR, MPST, HNRNPK, NDUFV2, ATP5F1A, PYGB, TMT1A, ARHGAP1, CFL2, SNAP91, ARPC4, PPP2R2A, NDUFB10, UQCRFS1, MAPRE2, MGST3, RPS15A, SFPQ, KARS1, ACAA2, H1-2, BAG6, NACAD, HINT1, SRP9, CAMK2B, ARSA, ASRGL1, ACAD9, YARS1, SERPINA1, LASP1, GPD2, TF, H4C1, RDH11, SLC25A13, HEBP2, HP, GAA, LGI1, VPS29, CSDE1, PCBP1, GLA, RPLP0, TBCA, NFS1, ME2, DDOST, MAPRE3, RAB14, SUCLA2, VSNL1, GNAI2, SPTAN1, MYL6, ARHGDIA, RAB10, PPP1R7, HBB, RPL10A, FKBP8, SGSH, HSD17B10, ATP2B2, ETFA, RPS6, HINT2, ALDH3A2, NHLRC3, VAPA, ATP1A2, NAP1L1, AKR1B1, AIFM1, RAB3C, CACYBP, RPN2, PA2G4, MAOA, APOD, NDUFB9, SRPK2, DIRAS2, HNRNPU, RAB2A, PDIA3, DYNC1LI2, RAN, LDHB, TCP1, FTL, GRPEL1, HSPB1, HSD17B8, PCSK1N, BDH1, VARS1, TPPP3, DHX15, ACBD3, HIBCH, OTUB1, ALDH2, PAFAH1B1, TMOD2, UBA1, DDT, COPB2, GNPTG, TST, PIP4K2A, PACSIN1, LMAN2, PLD3, UGGT1, NDUFS3, RPN1, DBI, NDUFS1, CAPG, GRN, DBN1, MAP2, ALDH5A1, CRAT, PHB1, GSS, CYRIB, SET, HDHD2, SCCPDH, ALDH9A1, CORO2A, GLUL, SNAP25, CCT3, DCTN2, GATD3, KHSRP, DIABLO, DNAJA3, CAP1, RPS5, SLC1A4, PCCB, BIN1, NRCAM, GDA, PAICS, PLP1, PCMT1, RPS9, ORM1, ACOT13, NIPSNAP2, KIF5C, CBR1, FXR2, CRYZ, SNRPD3, ATP6V1D, GSTK1, HSDL1, FLOT1, CNTN1, FN3K, FGG, TUBB4A, SSR4, IARS1, BKGD, IDH3B, RPS13, DNM1, PTDSS1, GSTP1, PALM, TBCB, S100B, EEF2, OPTN, HYOU1, TMED7, SLC25A22, PVALB, FABP5, NSF, OPA1, TMED10, GLO1, PRCP, CSTB, RPS7, SUCLG1, EPHX1, ME3, SOD2, HADHA, MAOB, PGLS, SLC32A1, RNH1, ARPC2, HSPA12A, FARSB, MAP4, EPB41L1, PRDX5, PPP2CA, GLG1, UBAP2L, SEC22B, VCP, CPE, RPL18, CCT4, UGP2, ARSB, PFN1, UQCRC2, NDUFA11, SLC18A2, BLVRA, CRYM, PGAM1, ALCAM, LDHA, HPRT1, SORD, LGALS1, TOM1L2, RIDA, NAP1L4, PFDN4, HARS1, HSPA8, YWHAQ, ATP1A1, HSPH1, ECHDC1, IDH2, NAPA, EPB41L2, APOE, ANXA5, TARS3, NTM, FKBP4, GSTM2, EPRS1, IARS2, CTSD, RAB4B, SOD1, ANXA6, MIF, GLIPR2, VAT1L, LAMTOR1, H2BC13, ACADM, PDXK, RPS25, ATP2B4, HABP4, ACTR3, LAMP1, DNAJB2, VGF, RAP1B, GAPDH, PLCB1, NCAM1, IMPA1, SLC44A1, ATP8A1, CKB, STOML2, ATP6V0A1, RPS29, ATP5PB, AP2B1, BAG3, DCXR, HNRNPA2B1, COX6C, ACOT7, SCFD1, BSG, CPT1A, USP5, EZR, CALR, CHCHD3, SIAE, SNX3, CD81, SH3GL2, PREPL, GGH, EEF1E1, DPYSL5, L1CAM, ATP6V1B2, TPI1, SCRN1, NDUFA5, PSAT1, HNRNPH2, PCBP2, CLTB, SLC2A13, NDUFB6, EPDR1, NSFL1C, BCAP31, TOM1, STX1B, CTSZ, CNDP2, SYN2, HNRNPD, PSMA1, FGB, PRRT2, CTSL, HNRNPA1, SRI, DPYSL3, PSMA5, ATP6V1H, SIRT2, SSBP1, PHGDH, PSMD12, SH3GLB2, NDUFA12, CST3, CRYL1, RARS1, FKBP3, FTH1, DYNC1H1, RCN1, PKM, PSMD3, AKR1A1, ACYP2, ATP5MF, VDAC3, RCN2, NDUFA8, DYNLT3, PRNP, DDC, ATP6V1A, FABP3, NPM1, TALDO1, DPP7, AP2A1, PSMA6, CADM3, AP2S1, RPL8, ARF1, FKBP2, SDHA, PHPT1, KBTBD11, RPS27, HNRNPL, COX4I1, COPA, CANX, AKAP12, GSR, CRABP1, UQCRC1, DDX39A, DDB1, SELENBP1, DKK3, ATP5ME, HSPA9, DBNL, INA, RPS2, TM9SF3, PSMB5, TNR, ACSL3, GPI, COPG1, HSPA4L, ILF2, GABARAPL2, GNAO1, S100A1, PRDX1, PITPNA, DDX3X, NIT2, ARCN1, RPS20, HADHB, MDH1, DDAH1, DCTN1, RHOA, VAMP2, ECH1, PENK, PSMC6, GRHPR, PADI2, HADH, PRKAR2B, CAPZB, HSPA2, ATP6V1C1, ESD, YWHAH, SLC25A25, TPPP, ERP29, DYNLRB1, PAM, PDE1B, CHL1, GDI2, WDR1, NNT, MATR3, IGSF8, ATP5F1C, ATP1B2, CISD1, RPS17, TUFM, GSTO1, MT3, PEA15, STX12, OLA1, FKBP1A, PHYHIPL, MAT2A, AK3, SV2A, NCSTN, STXBP5, GLS, DNAJC6, GNB1, GNS, AKR7A2, CCT5, TRAP1, RRAGA, PLBD2, PPP2R1A, ANXA2, WARS1, HEBP1, SKP1, HNRNPA3, TUBB2A, YWHAZ, PRDX2, HK1, SYN1, ATP5PF, HAGH, NEFH, TMEM35A, MAP6, RAB1B, ATP5MK, LMNA, SLC25A12, NDUFAF3, VAT1, CALB1, FGA, NDUFB4, MYH10, RPL14, HNRNPC, RAB3A, NDUFA6, SCARB2, G3BP2, NENF, PDCD6IP, SYT2, HRAS, VAPB, DNM3, COX7A2L, NEFL, FAHD2A, GDI1, CSRP1, RPL12, EEF1G, ADD1, MBP, PPP1R1B, DYNLL2, SLC25A4, STMN1, LARS1, PDE2A, PC, NEGR1, ADD3, TAGLN3, TUBA4A, MAP1A, DNASE2, RPL24, HSD17B12, TLN1, ACP1, PSMA7, ETF1, PSMB4, IMMT, ALAD, FIS1, IDS, CRYAB, CBR3, ELAVL2, CALM1, TUBB, OGDH, VPS35, ALDOC, GPD1, RPL7A, CORO2B, EIF2S3, SEPTIN11, RPL22, ADISSP, VDAC2, NPEPPS, CASKIN1, SIRPA, ELAVL4, HSPE1, SLC25A11, NACA, RPS3, MBOAT7, DLD, RAB1A, RPL5, PPP1CB, RPL9, TMX4, AHCY, CLTC, PDYN, PDIA4, HSP90B1, BASP1, DLG2, HSPA1A, LONP1, GNB2, TIMM13, NDUFA7, NAPB, GYG1, AHSA1, PSMC5, IDH3G, AIP, ABHD10, EEF1A2, UQCRB, COXFA4, PRDX3, NARS1, SFXN1, OXCT1, HSPA5, LAP3, SNCA, DLST, HAPLN2, GDAP1, CLU, PCCA, GPX4, HNRNPM, GFAP, PBXIP1, RAB5B, RPL27, LETM1, TTC1, YWHAB, ACP2, ENO2, DSTN, TAGLN2, ATP6V1E1, ATP2A2, CAMK2A, PGK1, LRPAP1, ACADVL, RPS12, THY1, SEC23A, GLUD1, NPC2, HSP90AA1, PHB2, ARPC1A, HNRNPR, EDF1, FARSA, NECAB2, AIMP1, XRCC6, SCG2, CAPRIN1, BLVRB, HEXA, LPGAT1, PLEC, EIF4A2, NQO1, TPD52, CAND1, SLC25A3, CNPY2, COPS4, MAPT, C1QBP, ECHS1, TH, QDPR, CA2, LRPPRC, NOMO2, RUFY3, CYCS, SLC25A5, AK1, CFL1, ALDH4A1, ATP1A3, PSMB6, PRKCSH, PTGDS, RAB6B, ADH5, DPP6, MARCKS, VDAC1, ACBD7, DNAJB11, RPL13, TPP1, NDUFA9, GOT2, GOT1, MAG, PPP5C, PPIB, P4HB, RTN1, TXNDC5, ERH, CCT2, DCLK1, NEFM, PSMC3, CYB5R3, OAT, SDHB, ACOT9, NDUFA2, ACOT2, FAM120A, PCYOX1, SNCB, CS, NCEH1, MSN, TUBB8, RPS21, HSD17B4, ALDH1L1, ARL6IP5, HBD, PFKM, BCAN, SEPTIN3, STIP1, TIMM9, RPL7, CD59, PCYOX1L, DNAJA1, KCTD12, SEPTIN7, FH, RPS28, GPD1L, RTCB, ENO1, SLC1A3, GBE1, TXNL1, ARL8B, EIF3B, NANS, RPLP2, RPLP1, CKMT1A, CAPZA1, ERP44, TMED9, CNTNAP1, SPG11, FABP7, COTL1, LGALS3BP, RPL6, RPS8, PPP3CA, TIMM8A, RALA, COX5A, ACAA1, RPL11, APOO, MT-CO2, SEPTIN8, ATP6V0D1, RACK1, TOMM70, ADD2, ATP5PO, SSR1, CYFIP2, CADM4, A2M, PMP2, DECR1, ACO2, TUBB3, PFKP, KIF13B, WDR37, FAM162A, RPS4X, NDRG2, ACTR1A, BDH2, CAMK2G, PI4K2A, PDE10A, PIP4P2, RAB7A, HBA1, EIF3A, GALNS, KTN1, ACHE, PAFAH1B2, EEF1D, SLC3A2, FXR1, RAB6A, STRAP, SAMM50, MSI2, AARS1, PGM1, AHCYL1, LAMP5, DAD1, PPT1, MAP2K1, DDX5, TXN, DYNC1LI1, ATP5F1B, PPME1, HEXB, PDIA6, RTN3, MVP, B3GAT3, CDS2, GPX1, PITHD1, PSAP, GM2A, YWHAG, COPZ1, SLC25A6, UQCRH, PPP1CC, PAFAH1B3, PGRMC1, KPNB1, TPM1, MAP1B, PTPRZ1, ASAH1, LNPEP, SPTBN1, ENDOD1, SYP

Column: 10571_2021_1146_MOESM4_ESM.xlsx-Dopa_neurons_vs_whole_SNpc-Whole_Substantia_Nigra_pars_compacta
Caption: Supplementary file4 (XLSX 90 kb)
Genes (1774): FLOT2, ATP6V1E1, CD47, CALM1, DLST, PAM, YWHAQ, CLCN5, H1-4, STK39, STUB1, RDX, PSMA6, MAP2K1, ANK2, CD81, SNAP25, HK1, DDAH1, CRTAC1, HSP90B1, PRXL2A, RPS11, CLU, GANAB, DLG1, TPP1, XPNPEP1, CPNE2, P4HB, PLCL1, TRIM32, RPS14, CASKIN1, SLC25A12, SLC25A13, PSAT1, BAG6, SH3GLB2, EEF1A1, ANXA1, MT3, GSN, PRAF2, GIT1, ABHD14B, CA2, ATP5MG, SEMA4D, EXOC8, PLXNB2, PTPN11, GSTO1, RTN1, BCAS1, NME1, LSAMP, CYRIB, ATAD1, PIGS, TXNL1, DGLUCY, PSMC5, TUBA8, MADD, ANXA7, FN3KRP, HPX, BLVRB, ACAT1, CA1, TTC9C, GAD2, UBA3, TBCB, KBTBD11, LLGL1, APOD, NEFH, GLOD4, SULT4A1, GLO1, EIF4B, EPHB6, GDA, ATP5F1B, AUH, COPS4, CAPZB, GC, EEF2, CALB2, PLLP, PRCP, HSPE1, FGA, NIF3L1, HSD17B10, CCDC6, SERPINE2, EPB41L1, SH3GL2, PSMF1, CRYM, HAGH, APPL1, RPS19, RAB3A, PRKCG, RAB1A, GSTK1, UBB, CDC42EP4, IQSEC1, LY6H, ARHGDIA, RAB21, HIBADH, NLRX1, ACSL6, DNM3, APOO, PYGB, C2CD2L, MAP4, COPA, BSCL2, RRAS2, FDX2, CSRP1, GCLC, KIF2A, SLC25A3, GMPPA, ACOT9, DPYSL4, TJP2, UBA1, PRDX6, HNRNPM, DUT, ELMO1, MDH2, UBE2V2, HAPLN2, PHKB, SEPTIN11, HACD3, PLEKHB1, HSDL1, PDE1B, LHPP, TJP1, A1BG, HNRNPK, CMPK1, UCHL3, CUL2, NINJ2, NDUFA10, TSN, CFL1, HP, PRKACB, VPS51, CSDE1, HNRNPA1, FMNL2, RAB39B, COPS6, DNAJA2, CRYL1, MINK1, ADAM10, HSD17B4, ABAT, CALR, DCTN4, PI16, COPS5, LANCL2, RAB5C, TWF2, PYGL, APOL2, MGST3, AP3B1, PITPNA, NCEH1, EIF5, PHPT1, DPP3, KIF21A, HSPA4L, NPEPPS, CALB1, LGI3, HGS, PSMC3, VIM, UQCRQ, ALDH1A1, MAP4K4, GTPBP1, RAC3, GPX4, PREPL, PSMA3, RPLP0, EEF1A2, AKR1C3, DPP7, ATP5F1C, SRM, NME2, NDUFAB1, NDUFB5, HBB, PSAP, STRAP, GAS7, SERPINA1, SBF1, RPS3A, SLC1A2, CCT2, SEPTIN7, TFAM, USP46, AKAP12, GLRX3, TRAPPC1, TNIK, QRSL1, SCN2A, TPM3, ABR, GRHPR, WDFY3, ERP29, FBXO2, INPP5A, RPS15A, CAMKK1, GOT1, H2AJ, CCDC22, H1-2, GRK2, OGA, DYNC1I1, DPYSL2, SYNJ1, ACADVL, PCYOX1, LYRM4, GBE1, EPB41L3, SCAMP1, ACHE, AQP4, CFL2, ETFDH, ADAM22, POR, CST3, RPL7A, GGH, COQ9, MYO5A, RNH1, DAO, NDUFB8, ATP6V0D1, RYR2, PIP5K1C, SLC4A4, PPP2R5C, SLC25A22, NDUFV1, CYRIA, RPS8, RANBP1, DDHD2, SUCLG1, AK3, RAB18, RGS7, WFS1, ACTR1A, PPP6C, ASS1, CAPG, LGALS1, AK1, GABARAPL2, SYNGR1, CACYBP, DPYSL5, ALDH2, PIN1, XPOT, KLC2, AIFM1, IARS1, OXSR1, WDR1, NCOA7, AKR7A2, PRRT2, ATP2A2, ATP6V0A1, LIPE, LIMS1, NUDT19, ABHD10, SYP, DLG4, LDHB, PTPRZ1, BRAF, CAMK2B, MFN2, COTL1, PPP6R2, ARL2, MYH11, MARK1, RAPGEF4, ACTN1, MTX2, CAPZA1, GSPT2, NMT1, CASK, EIF5A, ACSL3, ATP6V1F, PRKCB, NRXN3, PDXK, SIRPA, RPSA, PLCD3, TIMM50, TUBB3, VWA5A, TIMM44, MOG, CAT, PYGM, CYFIP2, S100A16, TUBB6, EIF5B, CCT3, UBE2N, SEPTIN4, SCG5, DNAJB1, TBCA, NDUFB4, PDE10A, NCAN, NDUFA2, DST, RPS3, HNRNPH2, CACNA2D2, DKK3, HINT3, MMUT, SIAE, FLNA, PDIA6, SORL1, CAB39, CORO1C, PAK2, USP9X, CAMK2D, VDAC3, RPL28, MRPS22, CLTA, CRAT, APEH, PTGES2, APP, BCR, NCDN, CBR3, NDUFB9, GPI, EPN3, EIF3K, SERPINB6, PRMT5, NCKAP1, NIPSNAP2, NDUFA9, ATP1A1, NDUFA12, PPA1, NUDCD3, SCRN1, ACTN4, DBI, ADAM23, PSMB5, SFXN1, PFKFB2, ACAD9, HSPA8, GLRX, CRYZ, UBQLN1, NENF, LGALSL, NDUFS4, RAP1B, VPS29, DPP6, RAB12, ARPC2, ENOPH1, DDX17, REEP5, ADD1, NT5C2, PCCA, PPIB, LRRC59, EIF2S1, MAPK9, UBQLN2, PPP2R5D, PTGDS, GSTM3, ANKMY2, NOMO3, SLC6A17, SH3GL3, ILF3, RAB3C, PDCD6, CLCN6, LAMP1, RHOA, SLC25A4, ATP9A, TH, CYB5R2, TRAPPC6B, RAP2B, MACROH2A1, ACAA1, GYG1, PIP4K2A, MAN2C1, GNPDA1, NDUFS6, ABHD16A, TAC1, RAB11B, ACSL1, HAPLN4, PAFAH1B3, RAB5B, SNX9, MYH9, ATCAY, SLC12A7, DUSP23, HSPD1, SUCLA2, EFHD2, SH3GL1, PHACTR1, ACTR10, PDHX, FLOT1, PCMT1, TLN2, GNB5, DAAM2, SLC9A1, GSTM2, SAR1A, WDR13, YWHAE, DNPEP, NFASC, PHYHIPL, RRAS, GNAI1, PLCD1, ALDOA, AAK1, ARL8A, SFXN5, ATG3, OPA3, RYR1, RRBP1, GNA11, CTBP2, RAP1GDS1, H4C1, BCAT1, EDIL3, MPI, SLC8A2, MAP3K5, RAD23B, ACOT7, OSBPL1A, ROBO2, RCN2, ARL6IP5, CSNK2A1, ACSS3, MYL6, IRGQ, QNG1, SARS2, ALDH3A2, TRIM2, RAB15, NAGK, SSR4, PRPF8, MBOAT7, RAC1, PDHA1, FAH, ANO3, UBE2M, NDUFV2, ALDH4A1, PDIA3, SLC44A2, MYADM, MGLL, ADH5, PPIA, SACS, CISD1, CADM4, CAMK1D, PPP2R2A, NDUFS1, PGAM2, HADH, PKM, ATP5PO, PTPRN2, ACTR3, CYC1, COPS3, STOML2, MARCKS, RCN1, ATP6V1G2, ATP5PD, S100A1, SIRT2, G3BP1, PSMD6, SLC25A18, SFXN3, NDUFS8, FN3K, ADGRL3, PNPT1, MTM1, PPOX, PDCD6IP, ATP5PB, ATP2B1, PCSK2, XRCC5, LARS1, SYT2, TAGLN3, ALB, ATP6V1A, LMNB2, MTAP, MAPRE1, ARMC10, HMGB1, RAP2C, NUMBL, PCSK1N, SERPINB8, PRDX3, FAIM2, PMPCA, FKBP2, HNRNPA3, NDUFA6, VPS4A, GPR158, TSPAN8, WARS1, HYOU1, KCMF1, TMX4, BDH2, EEA1, TMEM35A, ITPR2, PPP5C, CADM2, RPL35A, PRKAR2A, SRC, ZC2HC1A, ATP5MF, NPTN, SNTA1, MAOA, DMD, UBR4, ENPP6, NDRG1, NPM1, RACK1, PPP1CC, ERMN, PHB1, LRPPRC, SOD1, GNB1, IDH1, MAP2K4, SNX27, SSBP1, DENND11, ACTR2, FARP1, GOT2, NDUFA5, RPL6, TTLL12, GCSH, ALDOC, LAP3, RPL23A, FLAD1, DDX39B, BKGD, CACNB4, PRODH, CCT5, IDH3G, CAB39L, COPS2, HADHA, PPME1, RPS6KA2, TPT1, FERMT2, THY1, ARHGAP1, VAPB, H2AX, PPP3CA, SNCA, ATP6V1B2, FOLR3, PGAM1, TRIM3, ELMOD1, GNAQ, SLC32A1, PLD3, AHCY, ACTN2, TUBB4A, DYNC1LI2, RTN4, SCCPDH, LAMTOR3, PTK2B, OPTN, AMPH, ATP6V1H, PAFAH1B1, SACM1L, APOE, CPQ, UBA6, CHL1, ACO2, SRP14, SLC25A5, ACO1, STX1A, ATP1A3, SLC2A1, NDE1, SPTBN1, S100A13, DDB1, LGI1, VGF, FKBP4, CADM3, NADK2, SGTB, NCAM2, ATL2, FTH1, MIF, C11orf68, TRMT10C, SYN2, FAHD2A, TUBB2A, APEX1, AP2A1, OPALIN, COX7A2, MAPK8, SEPTIN3, RRAGA, KCNAB2, ACOT13, GMFB, PLCB1, DSTN, MAG, ATP5F1A, CD44, SRSF1, SLK, RALA, PSMA5, GRM3, PCBP1, RAB1B, METAP2, RTRAF, ATP5MK, HNRNPF, CPLX1, UBE2O, PRKAA2, CLIP2, EXOC7, TAGLN2, RPS21, PACS1, BAIAP2, FHL1, ACADS, HPCA, CRKL, ATP1B1, STMN1, PARK7, NAE1, PREP, OGDH, SPTAN1, PDCD5, HPCAL4, PDE1A, USP11, HEPACAM, IARS2, RPL12, MMS19, STOM, GAP43, RPS6, USO1, MCCC2, VSNL1, RDH13, PGRMC1, CLASP2, BASP1, FSD1, SGSM1, RNPEP, PEA15, GNB2, LACTB2, WDR47, HSDL2, ECH1, PLIN3, ATP2B2, COX7C, DNPH1, FDPS, DCTN1, MGST1, NAP1L1, RPS24, KCNAB1, BPNT1, BSN, STIP1, SLC6A11, CNTN1, GNAS, DNAJC6, MAP6, SLC27A4, RUFY3, PPP2R5E, PMP2, DDOST, DIP2A, PFN1, HRAS, NRCAM, PSMB7, MACF1, EPS15L1, RAB14, PRKDC, SEPTIN5, CADM1, IMPA1, PEPD, ANKFY1, DECR1, ANXA5, ALDH6A1, RAP2A, HACL2, TRIM25, ACADM, GSK3A, CAPNS1, COX5A, ARF4, IPO5, USP14, PSMA7, CCT8, PRPS2, AFG3L2, ARMCX3, PSMB3, DDRGK1, AHCYL1, ITPR1, PSMD7, PLXNA4, PGM3, DLD, INA, VAPA, CTBP1, TMED7, PDHB, OMG, CDC42, LASP1, TUFM, MTSS2, ERO1A, GPM6A, CLTB, H2AZ1, PBXIP1, EPN1, SLC25A42, RTL8C, GLS, ABCF1, COQ6, UBE2L3, PRDX5, SLC12A6, AARSD1, GPD2, VBP1, PAK1, TXNRD1, INF2, FGB, PPP1R7, NAPB, ADD2, MTCH2, RAB22A, LMNA, UGP2, PDIA4, DNM1, USP5, CCT7, ACAA2, SNX2, BSG, CPT2, GFM1, MAOB, CACNA2D3, ACTR3B, CPNE3, PC, PPP2R1A, GDAP1L1, HTT, HDHD3, SNAP91, SPTB, ROCK2, CNTNAP1, MTARC2, RAB6B, RTN3, KCNMA1, GLUD1, PLXNB1, INPP1, HNRNPC, OLA1, PDE2A, ADSS2, G3BP2, HBD, TXNDC5, NAPA, XPO1, CAMK1, RGS14, CD9, MYL12A, HMOX2, PXK, SHMT2, KPNB1, PPP1R1B, PFKL, GLTP, TMSB10, DNAJC5, LRRC47, ADD3, PGM1, LAMB2, NEBL, KTN1, CRMP1, MAP1S, CPE, NDUFS5, SPTBN2, GSS, UQCR10, CLASP1, RAB4B, ITFG1, ASPA, ETF1, SOD2, CPLX2, RBP1, MCTS1, RAB3GAP1, NIPSNAP1, XPO7, PPP2CB, STAT1, CYFIP1, CLTC, TPP2, NCAM1, RAB10, CHGB, TF, DBT, PCLO, HPRT1, TGM2, TIMM8A, CRK, PRDX2, ATP2B4, CNDP2, PFKM, OXCT1, CAP1, CPNE5, HSPA1A, RPH3A, VPS35, SLC2A3, PPFIA3, DIAPH1, RAB6A, HNRNPD, PDYN, GAPDH, ALCAM, RPS9, RTCB, ENTPD2, PRKAR2B, IVD, EHD3, CUL5, SNX3, DPYSL3, CPNE6, KLC1, LTA4H, MAPRE2, DDX3X, FAF2, GNA13, AGK, ATP1A2, ACYP2, EML2, S100B, LDHA, LAMP5, AMPD2, PPA2, PEX19, HSPH1, PRKACA, KYAT3, XPO4, SERPING1, EHD1, GALC, ESYT1, RPS5, YWHAG, STXBP5, PPM1A, STRN, CDK5, PTGR2, NIT2, VCAN, RBBP9, NAP1L4, OSBP, YARS1, STUM, CAMK2G, HSPA5, HSPA2, EML1, SNRNP200, XRCC6, NDUFA8, SLC25A10, COPB1, EPB41, SDHA, MAP1A, OSTF1, AP1B1, SPAG9, ARHGEF7, GMDS, CARHSP1, ALDH1B1, SH3KBP1, EEF1G, GLRX5, MCCC1, MT1F, SH3BGRL, UQCRB, DHX15, GSTT2, DDT, ISOC2, RAB30, APOB, RIDA, KRT1, RPS7, DMTN, TUBAL3, ORM1, MYO1D, CARS1, PITPNM1, RPS12, GNG7, CORO2B, GART, RPS10, CEND1, NNT, MAP2, H2BC11, ETFB, ARL8B, CLIC4, NDRG2, GRM2, NAXD, SH3BGRL3, NFS1, PSMD5, CADPS, PTPRF, CCT6A, SIRPB1, RRAGC, C3, ATAD3A, SYT1, PGM2L1, RABGAP1, PABPC1, HSD17B12, HNRNPDL, ATP8A1, ENDOD1, SCG2, NF1, IMMT, CYB5R3, COX5B, ISOC1, ARF3, DYNC1I2, CD99, GFAP, PRKCSH, PGLS, MYH10, ST13, COASY, KIF5B, H2BC12, YKT6, ALDH7A1, ATP2B3, PGRMC2, GNAZ, EPRS1, NPDC1, PCCB, ACP2, ARF5, CS, TUBB2B, SURF4, PURA, RABEP1, NARS1, EIF4G2, ATP1B2, PLS3, DCTN3, PLXNA1, MAT2A, SAMM50, SRI, VAT1L, CDS2, MTOR, PIP4K2B, RPA3, SH2D5, DYNLL1, GAA, CRIP2, ATP6V1C1, NUDT16, IDH3B, FIS1, ECHS1, PLEC, OPA1, SCN4B, ADK, ARFGEF3, DDAH2, CRYAB, EEF1B2, ARHGDIB, MATR3, AP2S1, AP3D1, PPP1R21, ADISSP, TARS1, CNP, TRAP1, USP15, RPS4X, SELENBP1, KCTD12, GDAP1, PRKCA, FARSB, LSS, NDUFA7, TALDO1, RPS18, FABP5, PLP1, PHYHIP, UTRN, SLC25A11, FASN, ERP44, WBP2, FNTB, PFN2, LIN7A, RAB4A, PCP4, HP1BP3, NECAB2, ME3, SEC22B, ARHGEF2, DIP2C, SLC7A5, EPHX1, CACNA2D1, ENO2, PARP1, MPC2, PSMD12, SLC17A6, STXBP3, TFCP2, DYNC1LI1, HSP90AA1, DNAJB4, CAPZA2, SEPTIN9, GATD3, PDXP, NAXE, ATP5PF, PDLIM5, MTHFD1, CTSB, GSTM4, HECTD4, MTMR2, TPPP3, IQGAP1, NSF, FCSK, GDI1, BAG3, ARPC4, WDR37, EZR, ALDH5A1, ADIRF, COX4I1, ANK3, DYNLRB1, NUDT5, MTCL3, SLC35D3, AIP, KIF5C, SEPTIN8, STK32C, PRKCD, CSE1L, SGIP1, PTP4A2, MACROD2, SLC12A2, CLDN11, BIN1, PTGR1, SPR, ARL3, PDE1C, RAB3GAP2, SLC44A1, C4A, CHDH, CORO1A, CCDC127, AGRN, OTUB1, PPT1, TTYH1, PRPSAP1, DYNC1H1, MAP1B, SLC3A2, NAPG, TXN, PRKAR1A, LETM1, TUBA4A, DNM2, MVP, GAD1, RNF170, SLC8A1, KCNA1, DOCK4, PRNP, ARSA, MT-CO2, CDK18, MYH14, APOA1, PHYHD1, TBCD, ARPC5L, MYLK, BCS1L, AP1G1, PACSIN1, PHB2, TNR, SLC25A23, ALDH1L1, RAB2B, GPHN, PI4KA, SPTBN4, PAICS, GMPR2, ESD, HSPA12B, OAT, UQCRC2, PITHD1, REEP1, CYB5R1, EXOC2, UNC13A, FBXL16, ASRGL1, NDUFB10, UQCRFS1, OXR1, TMOD2, PDK3, IDH3A, CHCHD3, ABHD12, NIPSNAP3A, HBG1, ATIC, TUBB, GRB2, BCL2L13, GMPR, PICALM, NDUFA11, DCPH1, CAP2, AP2A2, VPS45, PEX11B, ALAD, RPL7, STXBP1, APMAP, MTCH1, NTM, ATL1, SNCG, DLG2, PDAP1, MTX3, COX7A2L, COPG2, CANX, TPI1, CAPN2, TXNDC17, PPP2CA, HSPA4, VARS1, PSMA1, BCAP31, RDH11, NEFL, G6PD, NDUFA13, CEP170, ELOC, ITGB8, PRDX4, BLVRA, DYNLL2, ENO1, PSMD11, MDH1, MPDU1, RPS13, SRPK2, PSMC2, COMT, DNM1L, BDH1, ACSS1, CKMT1A, VPS13C, SNTB1, SEPTIN6, EPB41L2, USP7, HSPA9, GJA1, AARS1, EIF4H, BRK1, PCYT2, AHNAK, ANLN, FTL, SYN3, PTGES3, MROH1, TMT1A, RASGRP2, PGP, HDHD2, UQCRC1, SEC24C, PPM1F, HADHB, SLC25A25, GAMT, PRPS1, NDUFB1, ACSBG1, ABCE1, PRKCE, SLC25A46, SLC25A27, SYNPR, BZW1, TUBA1A, TST, PSMB1, GLIPR2, ENSA, AKR1B1, ACAT2, PGD, SMYD5, RAP1A, PPM1H, HSPA12A, CTSD, HINT2, PNP, RARS1, LCP1, RAB8B, AP1M1, HSPB1, QKI, PFDN5, CYCS, FGG, YWHAB, YWHAH, CPT1A, VCP, GNAL, RPN2, ACYP1, TBC1D24, DDX1, PTPA, HNRNPU, CTNND1, CNTNAP2, RAB35, MPP2, DCLK1, VCL, ABI2, SDHB, CBR1, SYNJ2BP, GUCY1B1, ARPP21, TECR, NDUFS7, EIF3A, PPP3R1, EIF4A2, RPL4, CAND1, TPM4, CUL4B, NDUFS3, GET3, PITRM1, MAT2B, SKP1, DIP2B, CKAP5, ACTB, STX12, STRN4, GLUL, MT2A, HECW2, VWA8, FECH, HIBCH, DARS1, PCBP2, PTPN5, PPP3CB, ACE, MSN, DLAT, APRT, IDH2, SND1, CTNNA1, PEBP1, SLC4A1, RPLP2, ADAP1, PHGDH, MAPRE3, VDAC2, SLC25A6, AP3B2, SH3GLB1, DCTN2, GCDH, HINT1, TESC, LAMTOR1, RPL31, UCHL1, COX6B1, AKR1C2, ATP6V1D, RAP1GAP, COPG1, FARSA, PSMB2, VPS25, EIF3B, LANCL1, PRKAA1, CAVIN1, TOLLIP, ACTG2, ADGRL1, LGALS3BP, EIF4A1, DMXL2, LRP1, TARS3, ME2, PSMA2, FABP3, LONP1, PSMD2, PNPO, CAMK2A, PLPP3, EXOC4, KPNA4, SORD, TPPP, PACSIN2, YWHAZ, CSTB, NAMPT, AGL, ETFA, TKT, TLN1, MON2, ELOB, GPM6B, SEC14L2, GNAO1, AP2B1, RHOG, SYT5, ATP6AP1, PDPR, RPN1, ANXA2, FLNB, NUDT3, ME1, DHX9, TPBG, LUC7L2, NEFM, CTNNA2, CARNS1, RAB7A, ATP5IF1, RAB2A, SYNGR3, CKB, PGK1, NSFL1C, OGT, ITGB1, SLC1A4, BCAS3, NDRG4, GNL1, HEBP1, COX6C, SKIC3, ARPC1A, HNRNPA2B1, PALM, RPL8, VAT1, MYO6, COXFA4, PADI2, RPS28, DBN1, CSNK1D, MBP, CHCHD6, CMBL, EFR3B, KIF1A, DTD1, RPS16, CUTA, BCAN, TPD52, IAH1, LRRC8A, CAMK4, RHOT1, RAN, SEC23A, RHEB, SV2A, SLC12A5, CUL1, GSTP1, MAPK8IP3, GPD1, FH, NDUFS2, MAPK3, ALDH9A1, ERLIN2, TIMM9, PALM2AKAP2, PTPRN, MPST, ATP5ME, CCT4, SYN1, SNCB, ATP6V1G1, CTNND2, PFDN2, AKR1A1, ARPC3, CTNNB1, NPC2, PPAT, GNG12, RSU1, ASAH1, CAPN1, FGF1, ADAR, HUWE1, RUVBL1, PFKP, CD59, SLC1A3, TSFM, PARS2, QDPR, EGFR, TCP1, SMPD3, HSP90AB1, HSPG2, MAPT, TKFC, PTPRS, AP2M1, ADCY5, PPP1CB, ACADSB, NUDC, PSMA4, RPL5, PRKAG2, CDC50A, IGSF8, GPS1, SCAMP3, MARCKSL1, AK4, GSR, H3-3A, PACS2, CUL3, STX1B, ACLY, L1CAM, OPCML, TNPO1, TNC, MAPK1, SCAI, WDR7, VDAC1, DNAJA4, ARRB1, FN1, GDI2, UQCRH, FSCN1, PSMC4, TUBB4B, RAB5A, SCAMP5, GPC1, CCNY, IPO7, SYNE1, SLC25A1, PRPSAP2, DCXR, PRDX1, MT-ND1, FYN, SUGT1, PSMD3, PON2, ANXA6, LGALS3, PLBD2, RHOB, GPX1, NHERF1, PA2G4, SEPTIN10, NT5E, GNAI2, PCYOX1L, NDUFB11, NDUFAF2, OSBPL8, OGDHL, VAMP2, SF3B3, TPM1, SEL1L, TOMM70, A2M

Column: 10571_2021_1146_MOESM4_ESM.xlsx-exclusive_in_Dopa_neurons-Gene_names
Caption: Supplementary file4 (XLSX 90 kb)
Genes (167): AIMP2, EPDR1, GPD1L, HARS1, CNPY2, LPGAT1, DAD1, FKBP8, NACAD, UBA52, KARS1, HBA1, SFPQ, GRPEL1, GNS, NUCB1, CRABP1, PENK, PSMB6, PSMC6, LRPAP1, PIP4P2, NDUFB3, DIABLO, DBNL, MX1, HNRNPL, HSD17B8, TOM1L2, RPL22, RPS17, FABP7, RPS20, FAM162A, DNAJB11, TOM1, COPZ1, RPS27, KIF13B, RPL14, ECHDC1, RPL18, NDUFAF3, GLA, SGSH, C1QBP, CLVS2, TM9SF3, GM2A, STX7, MIA3, PNPLA6, ELAPOR2, NACA, TTC1, DDX5, ERH, SPP1, PIP4P1, LMAN2, RPLP1, RPS29, ACP1, DYNLT3, NEGR1, TIMM13, AHSA1, FKBP1A, SNRPD3, LIN7C, RPL30, NDUFB6, CTSL, ACOT2, DNASE2, FXR1, H2AC14, MTPN, RPL9, CNRIP1, SET, H2BC13, ILF2, NOMO2, NANS, SRP9, TMSB4X, LNPEP, FAM120A, HABP4, PSMB4, CORO2A, CDC37, GLG1, NQO1, PAFAH1B2, DIRAS2, SLC18A2, SCFD1, SYNCRIP, DNAJA1, ARSB, UBAP2L, PFDN4, TMED9, NAGA, PVALB, B3GAT3, SSR1, GALNS, PI4K2A, ACBD7, RPL10A, FXR2, FKBP3, ACBD3, RPL27, RPL11, DDX39A, HEXA, UGGT1, HNRNPR, GNPTG, CBLN1, NDUFB7, CAPRIN1, RPS25, COPB2, TUBB8, DNAJB2, GRN, RPL13, HACD3, NCSTN, RPL24, DDC, CTSZ, ELAVL4, HEBP2, ELAVL2, PTDSS1, RTCB, ARCN1, KHSRP, PKM, NUCLEOLIN, VPS26A, CMAS, EDF1, TMED10, GLB1, PRKRA, CKAP4, HEXB, SCARB2, DNAJA3, SLC2A13, IDS, SPG11, NCLN, EIF2S3, NHLRC3, ARF1, MSI2, AIMP1, EEF1E1, RPS2
